Paper: PMC6433707
Gene lists read by software from the paper's tables and supplementary files (Rummagene). Names were converted to human gene symbols, whatever the organism studied; row order is not kept.

Column: Data_Sheet_1.docx-0-Gene; Data_Sheet_1.docx-1-Gene
Caption: University Shanghai Cancer Center from January 2007 to July 2013 (see detailed information in **Supplementary Table 4**)  Click here for additional data file
Genes (9): ANK3 ATP6V1C2 GABRA2 HLA-DRA PCSK1N PREX1 SELENBP1 SERPINA5 TYRP1
